Source: Rummagene, which extracts columns of genes from supplementary tables. Genes are given as human symbols even where the study used another organism, and not in the table's order.

Genes (24): ADD3 AGTRAP DEK DOK3 HNRNPC HNRNPUL2 HP1BP3 IRF6 LBR MNDA NHSL2 NUCKS1 PA2G4 PDAP1 PHKA2 PRKAR2A PRKD2 SRRM1 STK4 STRIP1 STT3B TLN1 TPR TREX1
Column: 441_2022_Article_3636.nxml--Genes
Caption: Statistically significant and most abundant hyperphosphorylated peptides in HG-treated neutrophils were identified as TREX1, PA**2**  Representative phosphopeptides uniquely found in different conditions and associated functionsHigh glucose—Hyper-Phosphorylated peptidesTREX1PA2G4PRKD2PHKA2MNDAHypo-phosphorylated peptidesHP1BP3TPRDOK3LPS—Hyper-phosphorylated peptidesSTT3BPDAP1SRRM1LBRNHSL2AGTRAPNUCKS1STK4Homocysteine—Hyper-Phosphorylated peptidesHNRNPUL2ADD3STRIP1TLN1HNRNPCAC1N1PRKAR2ADEK

Paper: PMC9287233
